Paper: PMC2367558
Source: Rummagene, which extracts columns of genes from supplementary tables. Genes are given as human symbols even where the study used another organism, and not in the table's order.

Column: 1753-6561-1-S1-S7.nxml--Unnamed_0
Genes (10): CHI3L2, PARP4, ITGB1BP1, IRF5, VAMP8, GSTM2, PEX6, DDX17, GSTM1, TPP2
